Source: Rummagene, which extracts columns of genes from supplementary tables. Genes are given as human symbols even where the study used another organism, and not in the table's order.

Genes (115): ANKIB1 APC ATG7 BIRC2 BIRC3 BMI1 CBL FBXW8 HERC1 HERC2 HERC3 HERC4 HUWE1 ITCH KBTBD7 LZTR1 MDM2 NEDD4 OTUD3 RNF138 RNF144A RNF168 RNF19A RNF41 SMURF1 SMURF2 TRAF2 TRAF6 TRIM11 TRIM21 TRIM8 TRIM9 UBA1 UBA5 UBA6 UBA7 UBE2A UBE2B UBE2C UBE2D1 UBE2D2 UBE2D3 UBE2D4 UBE2E1 UBE2E2 UBE2E3 UBE2F UBE2G1 UBE2G2 UBE2H UBE2I UBE2J1 UBE2J2 UBE2K UBE2L3 UBE2L6 UBE2M UBE2N UBE2O UBE2Q1 UBE2Q2 UBE2R2 UBE2S UBE2T UBE2V1 UBE2V2 UBE2W UBE2Z UEVLD USP1 USP10 USP11 USP12 USP13 USP14 USP15 USP16 USP18 USP19 USP2 USP20 USP21 USP22 USP24 USP25 USP28 USP3 USP30 USP31 USP32 USP33 USP34 USP35 USP36 USP37 USP38 USP39 USP4 USP40 USP42 USP43 USP44 USP45 USP46 USP47 USP48 USP49 USP5 USP51 USP53 USP54 USP6 USP7 USP8 USP9X
Column: aging-15-204650-s007.xlsx-Sheet1-Supplementary_Table_7_Gene_list_of_119_ubiquitination_modification_regulators
Caption: data were downloaded from the CGGA website for validation purposes. 119 ubiquitination modification regulators (**Supplementary Table 7**)

Paper: PMC10188348
